Paper: PMC7959450
Source: Rummagene, which extracts columns of genes from supplementary tables. Genes are given as human symbols even where the study used another organism, and not in the table's order.

Column: jm9b01990.nxml--Unnamed_2
Caption: in other metabolites, as we have observed with 400 μM incubations with NVP and 1**2**  Relative-Quantitation Proteomics Analysis of Protein Expression Changes with 12-D3NVP Treatment, as Compared to NVP, of Cryopreserved Human Hepatocytesagene nameMRPL23COQ8ACARS2RBM39PLEKHA6KlAA2013ACTBGAPDHSHMT2CYC1KARSFUBP3CYB5AOS9DERAACSF3SARNPMTX2NOL6ALADTM9SF1CYP2D6TMED9CCAR2MSRACYP2C9TMOD3PTP4A1AKAP2EXOSC1
Genes (29): ACSF3, ACTB, ALAD, CARS2, CCAR2, COQ8A, CYB5A, CYC1, CYP2C9, CYP2D6, DERA, EXOSC1, FUBP3, GAPDH, KARS1, MRPL23, MSRA, MTX2, NOL6, OS9, PALM2AKAP2, PLEKHA6, PTP4A1, RBM39, SARNP, SHMT2, TM9SF1, TMED9, TMOD3
